Paper: PMC3776011
Source: Rummagene, which extracts columns of genes from supplementary tables. Genes are given as human symbols even where the study used another organism, and not in the table's order.

Column: v1.xml-Table_2-Gene
Genes (7): ADH1B, ESRRG, EXOC5, LMO1, PLCL1, SLC26A4, TLR1
